Gene lists read by software from the paper's tables and supplementary files (Rummagene). Names were converted to human gene symbols, whatever the organism studied; row order is not kept.

Genes (11): HMGA2, L3MBTL3, NUCKS1, DNAJB4, CREB5, ZBTB38, DLEU7, PAM, IGF1R, CCDC92, GDF5
Column: v1.xml-Table_2-Gene

Paper: PMC13514895
